Paper: PMC5720175
Gene lists read by software from the paper's tables and supplementary files (Rummagene). Names were converted to human gene symbols, whatever the organism studied; row order is not kept.

Column: v1.xml-TABLE_1-Names
Genes (41): ALPL ANGPT1 ANGPT2 BGLAP BMP2 CCL18 CCL22 CCL5 CCN2 CCR7 CD163 CD80 COL1A1 COL4A1 GAPDH GUSB HMBS IL10 IL1B MGP MMP7 MMP8 MMP9 MRC1 NOTCH1 PDGFB PECAM1 PF4 RPS9 SDHA SMAD1 SPP1 TEK TGFB1 TIE1 TIMP3 TNF TNFSF11 VCAN VDR VEGFA
